Paper: PMC12336819
Source: Rummagene, which extracts columns of genes from supplementary tables. Genes are given as human symbols even where the study used another organism, and not in the table's order.

Column: mmc2.xlsx-Antibodies-Supplemental_table_1_-_Antibodies_used_in_this_study
Genes (15): STAT3, FTH1, LAMP1, RAD51, PTPN11, PNKP, MAP1LC3B, TFRC, MYC, TFEB, MITF, SCD, GAPDH, STING1, GPX4

Column: mmc2.xlsx-Primers-Supplemental_table_2_-_Primers_used_in_this_study
Genes (21): MAP1LC3B, SQSTM1, ATG4B, PNKP, SCD, ADPRS, SULT1A1, STING1, LAMP1, GPX4, LPCAT1, ATP6V0E1, TFEB, PRKDC, GAPDH, ATP6V0A1, MITF, ATG14, LPCAT3, SULT1A2, ATP6V1E1
